Paper: PMC4488667
Gene lists read by software from the paper's tables and supplementary files (Rummagene). Names were converted to human gene symbols, whatever the organism studied; row order is not kept.

Column: genes-06-00325.pdf-4-Protein
Genes (12): BRD1 RAI1 PHF14 BRPF3 PHF6 BRPF1 JADE2 G2E3 JADE3 PHF11 PHF7 TCF20
